Paper: PMC8727538
Source: Rummagene, which extracts columns of genes from supplementary tables. Genes are given as human symbols even where the study used another organism, and not in the table's order.

Column: fgene-12-775006.nxml--Hub_genes; Table2.DOCX-0-Hub_genes
Caption: identified by univariate cox proportional risk regression model (p < 0.05) (Supplementary Figure S4, **Table 2**)  Prognostic value of 12 hub genes in the cervical cancer patients of the TCGA cohortHazard ratio (95% CI)CXCL1CXCL9CXCL10CXCL13STAT1TLR2ANLNCCNB1CHEK1RRM2TYMSUBE2C
Genes (12): ANLN, CCNB1, CHEK1, CXCL1, CXCL10, CXCL13, CXCL9, RRM2, STAT1, TLR2, TYMS, UBE2C

Column: Table7.XLSX-supplementary_material_3-Tag
Caption: Click here for additional data file
Genes (934): A2ML1, AADACL2, ABCF3, ABHD10, ACOT9, ACOX2, ACP3, ACTL6A, ACTR3C, ADA2, ADAMDEC1, ADAMTSL4, AGPAT5, AIF1L, AIM2, AKAP19, AKIRIN2, AKR1B1, ALAD, ALCAM, ALG10, ALG6, ALMS1, ALOX12, ALOX12B, ALOX15B, ALPP, AMN1, ANGEL2, ANKRD29, ANKRD35, ANLN, ANP32E, ANXA9, AOC1, APOBEC3B, APOC1, APOD, AR, AREG, ARHGAP11A, ARHGAP4, ARL6IP6, ARRB1, ASAP1, ASB12, ASF1B, ASPM, ASXL1, ATAD2, ATP13A3, ATP2C1, ATP6V1C2, AURKA, B3GLCT, B3GNT8, BARD1, BBOX1, BCL2L12, BCO2, BEX4, BICDL2, BID, BIN2, BIRC5, BLM, BNIP3, BORA, BPIFC, BRICD5, BRIP1, BRIX1, BST2, BUB1B, C12orf75, C17orf75, C18orf54, C1QB, C1QC, C3AR1, C3orf70, C4orf46, C5, C5orf34, C6orf132, C6orf89, C9orf40, CA12, CA9, CAB39L, CABLES2, CALHM6, CAMTA1, CAPN5, CAPS, CASTOR1, CBX3, CCDC138, CCDC15, CCDC77, CCDC88B, CCDC9B, CCNA2, CCNB1, CCND1, CCNE2, CCT5, CD14, CD177, CD207, CD38, CD9, CDA, CDC20, CDC25A, CDC25B, CDC45, CDC6, CDC7, CDCA2, CDCA3, CDCA5, CDCA7, CDCA8, CDK1, CDK16, CDK4, CDKN2A, CDKN2C, CDKN3, CDT1, CEACAM7, CELSR3, CENPE, CENPF, CENPH, CENPK, CENPN, CENPO, CENPQ, CENPU, CENPW, CEP55, CEP78, CEP97, CERS4, CERS6, CFAP44, CFD, CFH, CHAF1B, CHEK1, CHEK2, CHI3L1, CHMP6, CHP2, CHTF18, CIMAP2, CIP2A, CITED2, CITED4, CKLF, CKS1B, CKS2, CLCA4, CLCN6, CLDN1, CLEC2B, CLIC3, CLU, CMKLR2, CMPK2, CMSS1, CNFN, CNGA1, COCH, COL17A1, COL8A2, COQ10A, COX17, CPA4, CPEB2, CPNE8, CPSF6, CRABP2, CRCT1, CRISP2, CRISP3, CRISPLD1, CRNN, CRYAB, CRYL1, CRYM, CSE1L, CSF2RB, CSF3, CST6, CSTB, CTCFL, CTHRC1, CTPS1, CTSS, CTTNBP2, CUEDC1, CWH43, CXCL1, CXCL10, CXCL11, CXCL13, CXCL14, CXCL8, CXCL9, CXCR2, CXCR4, CYP27B1, CYP2B6, CYP2J2, CYP3A5, CYP4F2, CYP4F22, CYRIB, CYSRT1, CYTIP, DARS2, DBF4, DCK, DCLRE1B, DCLRE1C, DCUN1D3, DDIAS, DDX20, DDX6, DDX60, DEK, DENND1B, DEPDC1, DEPDC1B, DGAT2, DHFR, DHRS9, DIPK1A, DKK3, DLGAP5, DMKN, DNA2, DNAJC9, DNM1, DNMT1, DONSON, DPP4, DSG1, DSN1, DTL, DTX3L, DUSP2, E2F1, E2F7, E2F8, ECHDC2, EDN3, EEF2KMT, EEIG2, EGFL6, EGR1, EGR2, EID3, EIF2AK2, ELAVL2, EMILIN3, EMP1, ENDOU, ENO2, ENTPD1, ENTREP1, EPB41L3, EPHA1, EPHA4, EPHX2, EPS8L1, EPSTI1, ERCC6L, EREG, ERVMER34-1, EVI2B, EXO1, EXOC7, EZH2, F3, FAM111B, FAM216A, FAM24B, FAM3D, FANCE, FANCG, FANCI, FANK1, FBXL7, FBXO32, FBXO45, FBXO5, FEN1, FIGNL1, FIRRM, FLG, FMO1, FMO2, FNDC4, FOXD1, FOXF2, FOXM1, FST, GABPB1, GADD45G, GALNT5, GAS2L3, GBP1, GBP5, GCHFR, GCLC, GCNT3, GDPD3, GGH, GGT6, GGTLC1, GINS1, GJB1, GJB2, GK3, GMEB2, GMNN, GOLIM4, GPAT2, GPAT4, GPATCH3, GPC2, GPR171, GPR183, GPR19, GPSM2, GPX3, GRAMD2A, GREM1, GSPT2, GSTA4, GTSE1, GYS2, GZMB, H1-2, H2BC12L, H2BC9, HACD3, HAPLN3, HAT1, HAUS1, HAUS5, HAUS6, HAUS8, HBB, HELLS, HENMT1, HERC5, HJURP, HLTF, HMMR, HOPX, HOXC6, HOXD11, HPGD, HPS3, HPSE, HS6ST2, HSD3B7, HSPA13, HSPBAP1, HYAL1, HYLS1, ICOS, ID4, IFI35, IFI44, IFI44L, IFI6, IFNAR1, IGFBP6, IL17C, IL17RB, IL18, IL1R2, IL20RA, IL36RN, IL7R, ILRUN, INA, INSIG1, INSYN1, INTS7, IQCB1, IRF2BP1, IRX2, ISG15, ISG20, ITGB3BP, ITK, IVL, KBTBD12, KCNK7, KCNS3, KIF11, KIF14, KIF15, KIF18A, KIF18B, KIF20A, KIF20B, KIF23, KIF2C, KIF4A, KIFC1, KLC3, KLF4, KLHDC7B, KLHL7, KLK10, KLK11, KLK12, KLK13, KLK6, KLK7, KNSTRN, KNTC1, KPNA1, KPNA4, KRT2, KRT32, KRT4, KRT78, LAMP3, LCE3D, LCN2, LDAF1, LDHC, LDOC1, LGR6, LHX2, LIG1, LMNB1, LOC100507221, LOX, LPIN1, LRP8, LRR1, LRRC20, LRRC8B, LRRCC1, LSM5, LY86, LY96, LYAR, LYLDT1, MAB21L3, MAB21L4, MACIR, MAD2L1, MAL, MALL, MANEAL, MAP3K10, MAP4K1, MAP7D2, MAPK10, MARCKSL1, MASTL, MCM10, MCM2, MCM3, MCM4, MCM5, MCM6, MCM7, MDC1, MDK, ME1, MED14, MED30, MELK, MEST, MGA, MGLL, MICB, MIS18A, MIS18BP1, MKI67, MLF1, MMEL1, MMGT1, MMP12, MMP13, MMP28, MMP7, MMP9, MND1, MOCOS, MORC4, MPHOSPH9, MPP3, MPST, MRGPRF, MROH2A, MSH2, MSL2, MTF2, MTHFD1, MX1, MX2, MXRA7, MYBL2, MYL5, MYNN, MYO5C, MYOM2, MYZAP, NAP1L2, NCAPD3, NCAPG, NCAPG2, NCAPH, NCAPH2, NCEH1, NCF2, NDC1, NDC80, NDN, NDP, NDRG4, NEDD1, NEDD4, NEFH, NEK2, NEMP1, NETO2, NEU1, NEURL1B, NFATC4, NFE2L3, NIPAL4, NLRC3, NLRX1, NOTUM, NPAS2, NR4A2, NRIP3, NRM, NRTN, NSD2, NSD3, NSG1, NTS, NUDCD1, NUDT1, NUDT18, NUDT3, NUF2, NUP107, NUP155, NUP210, NUSAP1, NXPH4, OASL, OIP5, OPA1, OR2F1, ORC6, OSMR, OTULINL, P2RY2, PAG1, PAMR1, PAPSS2, PAQR4, PARP2, PARP9, PARPBP, PAXBP1, PBK, PBX3, PCBP4, PCGF6, PCLAF, PCNA, PCOLCE2, PCSK9, PEAR1, PEX11G, PGR, PHETA2, PHF19, PHF23, PHIP, PHYHIP, PIGK, PIGX, PIK3CA, PIMREG, PIP, PIP5K1C, PITX1, PKDCC, PKMYT1, PLA2G4F, PLA2G7, PLAAT1, PLAG1, PLAUR, PLEKHF1, PLEKHG4, PLIN3, PLK4, PLOD2, PLPP2, PLSCR1, PLSCR4, PNLIPRP3, POGK, POLA1, POLE, POLE2, POLQ, POP1, PPL, PPP1R12A, PPP1R16A, PPP1R3C, PRAC1, PRC1, PRELID2, PRIM1, PRIM2, PRIMA1, PRKCI, PRKDC, PROM2, PRPH, PRPS1, PRPS2, PRR15L, PRRG2, PRSS2, PRSS27, PRSS3, PRTFDC1, PRXL2A, PSCA, PSIP1, PSMB9, PSPC1, PSRC1, PTK6, PTPRCAP, PTTG1, PXDC1, QSOX1, RAB23, RAB40B, RACGAP1, RAD1, RAD18, RAD51AP1, RAD54L, RAD54L2, RAET1E, RAI2, RAP2B, RBM20, RBMXL1, RBP7, RCC1, RCSD1, RDH12, RDH16, RECQL, RECQL4, REEP1, REEP6, RFC3, RFC4, RFC5, RFWD3, RGS1, RHCG, RHOD, RHPN2, RIBC2, RIPPLY3, RMI1, RMI2, RNASEH2A, RNASEH2B, RNF128, RNPEPL1, RPA3, RPL39L, RPP25, RPS6KA2, RPS6KA5, RPTN, RRM1, RRM2, RSAD2, RSPH1, RSRC1, RYR1, S100A12, S100P, S100PBP, SACK1A, SACK1D, SAMD11, SART3, SASS6, SBSN, SCCPDH, SCEL, SCNN1B, SDR9C7, SELL, SERPINB1, SERPINB7, SET, SFMBT1, SFTA2, SGO2, SH3BGRL2, SHCBP1, SHOC1, SHROOM3, SLAMF8, SLC15A1, SLC15A3, SLC16A1, SLC16A6, SLC16A9, SLC20A1, SLC22A14, SLC24A3, SLC25A19, SLC25A28, SLC25A33, SLC25A36, SLC26A4, SLC27A6, SLC33A2, SLC34A2, SLC35F2, SLC35H1, SLC36A4, SLC38A1, SLC38A6, SLC45A4, SLC46A2, SLC52A1, SLC5A1, SLC7A7, SLFN11, SLIT2, SLPI, SLURP1, SMC2, SMC3, SMC4, SMC5, SMIM29, SMIM5, SMPD2, SMYD2, SNX10, SOAT1, SORBS1, SOSTDC1, SOX17, SP110, SP6, SPAG5, SPC25, SPDL1, SPEN, SPINK2, SPINK5, SPINK6, SPINK7, SPNS2, SPON1, SPP1, SRSF10, SSX2IP, STAG1, STARD4, STAT1, STAT4, STIL, STOM, STRIP2, SULF1, SULT2B1, SUV39H1, SYCP2, SYNGR1, SYNGR3, SYNM, SYNPO2L, SYTL1, TACC3, TAF1A, TAF5, TBC1D15, TCF19, TDRD9, TEDC1, TENT5C, TEX30, TFF1, TGFA, TGM1, TGM3, TGM5, THAP10, THAP8, THSD4, THSD7B, TICRR, TIPE1, TIPIN, TK1, TLCD4, TLR2, TM7SF2, TMEM106C, TMEM120A, TMEM132C, TMEM140, TMEM170A, TMEM38B, TMEM45B, TMEM71, TMEM97, TMPO, TMPRSS11B, TMPRSS11E, TNFSF13B, TNNT1, TNPO3, TOLLIP, TOM1, TOP2A, TOPBP1, TP53AIP1, TP53I3, TPRG1, TPSB2, TPX2, TRAPPC6A, TRIM16, TRIM45, TRIM59, TRIP13, TSEN54, TSLP, TTC14, TTK, TTLL7, TUBGCP4, TXNDC16, TYMS, UBE2C, UBE2S, UBE2T, UGT2B17, UGT2B28, UGT8, UHRF1, UNC5CL, UPK1A, UPK1B, UPP1, USP1, USP18, USP5, VAT1, VCAM1, VMP1, VRK1, VSIG10L, VSIG2, WDHD1, WDR54, WDR5B, WDR76, WFDC2, WIF1, XAF1, XPR1, ZBED2, ZBED8, ZBTB8A, ZC3H12D, ZCWPW1, ZDHHC23, ZFAT, ZFR2, ZFX, ZG16B, ZIC2, ZNF117, ZNF134, ZNF165, ZNF283, ZNF302, ZNF304, ZNF318, ZNF320, ZNF367, ZNF415, ZNF426, ZNF431, ZNF439, ZNF473, ZNF506, ZNF541, ZNF662, ZNF844, ZSCAN18, ZSCAN26, ZWILCH, ZWINT, ZYG11A

Column: Table6.XLSX-supplementary_material_2-Tag
Caption: Click here for additional data file
Genes (997): ABCC8, ABCG2, ABRA, ACADL, ACOT7, ACOX2, ACTA2, ACTG2, ACTL6A, ACTN2, ADA, ADAM20, ADAM8, ADAMDEC1, ADAMTS19, ADAMTS5, ADCY4, ADGB, ADGRA2, ADGRE1, ADIRF, ADM, ADORA3, ADRA1A, ADRA2A, ADRA2C, AGER, AGT, AICDA, AIM2, ALDH1A1, ALKAL1, ALOX12, AMIGO1, AMOT, AMPD3, AMY1C, ANKRD35, ANLN, ANXA3, AOC3, APOBEC3B, APOC1, AQP1, AR, ARC, ARHGDIG, ARMCX1, ARMH4, ARSI, ART4, ASCL1, ASIC2, ASPA, ASPM, ATAT1, ATOH8, ATP1A2, ATP1B2, ATP2A1, ATP2B2, ATP6V1C2, ATP8A2, AVPR1A, B2M, B3GNT3, BAAT, BAG2, BATF, BCHE, BCL2L12, BCL3, BEND6, BEST3, BICC1, BIRC3, BIRC5, BLM, BMERB1, BMP6, BNC1, BPIFB3, BPNT1, BST2, BTD, BUB1, C14orf132, C1QB, C1QL2, C1QTNF7, C3orf18, C3orf49, CA2, CA3, CADPS, CAPN11, CAPN3, CARD18, CARNMT1, CAVIN2, CBLN2, CBX3, CBX7, CBY2, CCDC42, CCDC74B, CCDC8, CCDC80, CCDC81, CCL18, CCL19, CCL23, CCL25, CCL3, CCN1, CCN2, CCN5, CCNB1, CCNE1, CCR7, CCT8L2, CD19, CD247, CD248, CD34, CD53, CD70, CD79B, CD96, CDC45, CDC6, CDC7, CDCA2, CDCA5, CDCA8, CDH13, CDH18, CDH2, CDH3, CDH5, CDH7, CDK18, CDK5R1, CDKN2A, CDKN2D, CDKN3, CDT1, CDX4, CELA1, CENPA, CENPF, CENPK, CENPN, CENPU, CENPW, CEP55, CFAP299, CFAP410, CFC1, CFD, CFHR4, CGAS, CGNL1, CHAF1A, CHAF1B, CHCT1, CHEK1, CHIT1, CHRDL2, CHRNA9, CHRNE, CHST11, CILP, CIMIP1, CKS1B, CKS2, CLDN1, CLDN2, CLDN5, CLDN7, CLEC1A, CLEC2B, CLEC3B, CLIC3, CLIC5, CLU, CNN1, CNNM1, CNRIP1, CNTN6, COL10A1, COL14A1, COL1A2, COL21A1, COL6A2, COL8A1, COLEC12, COTL1, COX4I2, COX7A1, CPB1, CPO, CPQ, CPSF3, CPXM2, CR1L, CREB3L2, CRISP3, CRNN, CRYAB, CRYBA2, CRYBB1, CRYGS, CSAG1, CSN1S1, CT55, CTAG1A, CTSK, CTSS, CTSZ, CXCL1, CXCL10, CXCL11, CXCL12, CXCL13, CXCL14, CXCL8, CXCL9, CYBRD1, CYP1A1, CYP1B1, CYP2C9, CYP46A1, CYRIB, CYTIP, DACH1, DBF4, DBNDD1, DCLK1, DCN, DDIT4, DDIT4L, DDX39A, DENND1C, DENND2A, DERL1, DES, DIO3, DIXDC1, DKK1, DKK3, DKK4, DLGAP2, DLGAP5, DLL4, DMBX1, DNAH1, DNAH14, DNAJC28, DNAJC9, DNALI1, DONSON, DPEP1, DPT, DPYSL4, DRC2, DSN1, DSPP, DTL, E2F1, E2F3, E2F7, EBF1, EBP, ECRG4, ECSCR, ECT2, EDARADD, EDN2, EDN3, EDNRA, EFHD2, EFNA1, EGFL7, EGLN3, ELF3, ELOA2, EMCN, EMX2, ENO1, ENPP1, EPHB6, EPS8, EPSTI1, EPX, ESR2, ETV7, EVC2, EXO1, EYA1, EZH2, F10, F11R, FAAP24, FAM107A, FAM110A, FAM162B, FAM199X, FAM227B, FAM234B, FAM24A, FAM81B, FANCA, FANCE, FANCI, FBLN1, FBXL22, FBXL7, FBXO27, FCGBP, FCGR3A, FCGR3B, FDCSP, FEN1, FERD3L, FGF13, FGF2, FGF7, FGF9, FHL1, FIRRM, FKBP7, FLRT2, FMOD, FOXA2, FOXF1, FOXL2, FOXM1, FRMPD4, FRRS1, FRZB, FUBP1, FUT7, FXYD1, FXYD3, FXYD6, FYB1, FZD6, G0S2, GABRP, GADD45G, GAL3ST4, GALNT14, GALNT16, GALNT17, GASK1A, GATA1, GBP1, GBP4, GBP5, GDAP1L1, GDF15, GDPD1, GDPD4, GGH, GINS2, GLDC, GLI1, GLRA1, GLRB, GLT1D1, GMNN, GMPS, GNG11, GNLY, GP1BB, GPD2, GPER1, GPR141, GPR173, GPR87, GPRASP1, GPRASP2, GRIA2, GRIP2, GRK1, GRP, GSTP1, GUCA1C, GZMB, H1-2, H1-3, H1-4, H2AC18, H2AC25, H2AC7, H2AC8, H2AZ1, H2AZ2, H2BC13, H2BC14, H2BC9, H4C11, HAND2, HAUS8, HCAR3, HDX, HEATR9, HELLS, HENMT1, HIGD1B, HILPDA, HK2, HLA-C, HLA-F, HLF, HMGB2, HMGB3, HMMR, HOGA1, HOXA13, HOXD13, HP, HPCA, HS6ST2, HSPA12B, HSPB2, HSPB7, HSPB8, HTN3, HTR1F, HTR2C, HTR6, ICAM1, ID4, IDH2, IDO1, IFI16, IFI27, IFI30, IFI44, IFI44L, IFI6, IFNA14, IFNA21, IFT46, IGF1, IGFBP4, IGFBP5, IGFBP6, IL11, IL17D, IL21R, IL23A, IL2RA, IL32, IL36G, IL4I1, IL6, INHBA, INHBB, INSM2, IQCN, IRAG1, IRF6, ISG15, ISG20, ISOC1, ITGA3, ITGA8, ITIH6, JAKMIP3, JAM2, JPT1, KANK2, KAZALD1, KCNA5, KCNA6, KCNB1, KCNB2, KCNF1, KCNIP3, KCNN1, KCNQ4, KCNS2, KDF1, KDM4D, KIF11, KIF15, KIF18A, KIF23, KIF2A, KIF2C, KIF4A, KIF5C, KIFC1, KIR2DS1, KLHDC7B, KLHL17, KLK12, KLK6, KLRC4, KNG1, KNSTRN, KNTC1, KPNA2, KRT1, KRT13, KRT17, KRT19, KRT37, KRT4, KRT7, KRT78, KRT86, KRTAP13-1, KRTAP13-2, KRTAP4-8, KRTAP7-1, KRTAP9-8, KRTCAP3, KRTDAP, KYNU, LAD1, LAMB3, LAMC2, LAMP3, LAP3, LCA5L, LCE3D, LCN12, LCP1, LCT, LDHA, LEMD1, LENEP, LGALS1, LGI4, LGR5, LHFPL6, LHX5, LIFR, LIG1, LILRA5, LILRB3, LIPF, LMNB1, LMNB2, LMO3, LONRF2, LRCH2, LRFN5, LRP8, LRRC17, LRRC4C, LRRC7, LRRC73, LRTM2, LTB, LTBP1, LTF, LY6G6F, LY6K, LYG2, LYLDT1, LYPD2, LYZ, MAB21L2, MAD2L1, MAGEH1, MAGOH, MAL, MAS1, MATN2, MATN3, MATN4, MCM2, MCM3, MCM4, MCM5, MCM6, MCM7, MEGF8, MELK, MEOX2, MFAP4, MFGE8, MGAM, MGAT3, MICAL3, MICU3, MITF, MMP1, MMP10, MMP12, MMP16, MMP21, MMP3, MMP9, MOCOS, MRAP2, MRO, MRPL47, MS4A6E, MSC, MSH2, MSX1, MTHFD1, MTHFD2, MTHFS, MUC4, MUSTN1, MX1, MYH1, MYH11, MYL1, MYL9, MYLK, MYO3A, MYO7B, MYOT, MYRIP, NAMPT, NAP1L3, NBEA, NBL1, NCAPG2, NCAPH, NCF2, NDC80, NDN, NDP, NEFH, NEFM, NEK2, NETO2, NFIC, NFKBIE, NKPD1, NKX6-2, NMB, NMI, NOP9, NOSTRIN, NPAS1, NPL, NPVF, NPY, NR0B1, NR2F1, NR2F2, NR3C2, NRG2, NTNG1, NUDT10, NUF2, NUP107, NUP155, NUP62, NUSAP1, NUTM1, OASL, OCIAD2, OGN, OIP5, OLFML1, OLFML3, OLR1, OR1L4, OR1N2, OR2H2, OR2T8, OR4K1, OR6K2, OR7D2, OR8D2, OSR2, OXGR1, P2RY14, PAMR1, PAQR9, PARP1, PARP9, PAX2, PBK, PCDHGA3, PCDHGB2, PCDHGC3, PCLAF, PCNA, PCOLCE, PCOLCE2, PCP4, PCSK9, PDE6G, PDE8B, PDE9A, PDGFRB, PDGFRL, PDZD4, PDZRN3, PGLYRP3, PGR, PHF21B, PHLDA2, PHOX2B, PI16, PIGS, PIK3C2G, PIK3R6, PIM2, PIMREG, PLA2G7, PLAU, PLCXD3, PLN, PLOD2, PLPP3, PLPP7, PLSCR1, PLXNA4, PMP22, PNMT, POLE2, POLR2H, POTEB, POU3F1, POU3F4, PPDPFL, PPP1R14A, PPP1R3C, PRC1, PRICKLE1, PRICKLE2, PRL, PRSS23, PRUNE2, PSAT1, PSMB2, PSMB3, PSMB9, PSME2, PTAFR, PTGDS, PTGIS, PTN, PTPRB, PTTG1, PTTG2, RAB17, RAB3C, RAB5IF, RACGAP1, RAD51, RAD51AP1, RAD54L, RAI2, RAMP1, RAN, RANBP1, RAPGEF3, RARRES1, RBM24, RBP1, RBPMS, RCAN2, RCC2, RDH10, RDH12, RECK, RECQL4, REG3A, REG3G, RELB, REV3L, RFC4, RFC5, RGN, RGS1, RIGI, RIPOR3, RIT2, RLN1, RMI1, RNASEH2A, RNF150, ROR1, RPE65, RPRM, RPS4Y2, RPS6KA6, RRM1, RRM2, RS1, RSAD2, RSPO1, RTN1, RUNDC3B, RUNX1T1, S100A11, S100A2, S100P, SACK1D, SALL2, SAMD9L, SAT1, SAXO1, SBSPON, SCGB1D1, SCGB1D2, SCGB2A1, SCGB3A1, SCO2, SCTR, SCUBE1, SCUBE2, SELENOP, SEMA7A, SERP2, SERPINA11, SERPINB5, SERPINF1, SFRP1, SFRP4, SGCE, SGTB, SH3GL2, SHC3, SHMT2, SKA3, SLAMF7, SLAMF8, SLC12A3, SLC16A9, SLC17A1, SLC22A8, SLC25A5, SLC28A1, SLC2A1, SLC2A13, SLC2A6, SLC31A2, SLC36A2, SLC4A2, SLC6A3, SLC7A14, SLC7A9, SLIT2, SLITRK4, SLITRK5, SLURP1, SMC4, SMOC2, SNRPA1, SNTG2, SNX10, SNX21, SNX5, SOCS2, SOD2, SPAG5, SPARCL1, SPATS1, SPC25, SPEG, SPI1, SPINK5, SPINT2, SPON1, SPP1, SPRR3, SPRY2, SPTBN5, SQOR, SRMS, SRPK1, SRPX, SRY, SSPN, SSX7, ST6GALNAC3, STAG3, STAT1, STMN1, STYK1, SULF1, SULT1E1, SUN3, SYCP2, SYNC, SYNPO2, SYT10, SYTL4, TAC3, TACSTD2, TAFA5, TAP1, TAS2R13, TAS2R43, TCEAL1, TCEAL2, TCEAL3, TCEAL5, TCEAL6, TCL1A, TECTA, TEK, TEKT3, TEX12, TEX26, TFF3, TFRC, TGFBR3, THOC3, THSD4, TIE1, TIGAR, TK1, TLR2, TM4SF5, TMEM132A, TMEM204, TMEM270, TMEM47, TMOD1, TMPRSS11B, TMPRSS11F, TMPRSS4, TMSB4Y, TNFAIP2, TNFRSF12A, TNFRSF21, TNFSF10, TNS2, TNS4, TOP2A, TPM3, TPRG1, TPRN, TPX2, TRH, TRHDE, TRIM59, TRIM73, TRMT9B, TRO, TROAP, TRPC1, TSPYL5, TTK, TUBB2B, TYMS, TYRP1, UBALD2, UBD, UBE2C, UBE2S, UBE2T, UCK2, UCP2, UGT2A3, UGT2B7, UPK1B, USP18, USP51, UST, VCPIP1, VEGFA, VIM, VIPR1, VIT, VRK1, WARS1, WDHD1, WDR27, WFIKKN1, ZC3H12D, ZFP14, ZFPM2, ZNF101, ZNF135, ZNF165, ZNF214, ZNF239, ZNF257, ZNF280D, ZNF44, ZNF491, ZNF516, ZNF521, ZNF570, ZNF683, ZNF704, ZNF76, ZSCAN21, ZWILCH, ZWINT

Column: Table9.XLSX-supplementary_material_5-Unnamed_0
Caption: Click here for additional data file
Genes (813): ABCB1, ABCC2, ABCG2, ABI3BP, ACADS, ACAN, ACKR1, ACSL6, ACTG2, ADAM12, ADAM33, ADAMDEC1, ADAMTS12, ADAMTS6, ADAMTSL1, ADAMTSL3, ADCY2, ADCY5, ADGRG7, ADGRL3, ADH1B, ADH1C, ADH6, ADRA2A, ADTRP, AGR3, AHCYL2, AJUBA, AKAP19, AKR1B10, AKR1C2, ALDH1L1, ALKAL1, ALPI, AMH, AMN, ANK2, ANKRD13B, ANKRD33B, ANLN, ANOS1, ANPEP, AOC1, AOC3, AOX1, APLN, APOBR, AQP7, AQP8, AQP9, ARHGAP44, ARL14, ASAP3, ASB2, ASCL2, ATG9B, ATOH1, ATP2A3, AUNIP, AXDND1, AZGP1, B3GALT5, B3GNT6, B3GNT7, B4GALNT2, BARX2, BCAS1, BEX4, BGN, BMAL2, BMP2, BMP5, BMP6, BMP7, BMX, BTNL3, BTNL8, C11orf86, C14orf132, C16orf54, C1QTNF12, C1orf115, C2CD4A, C3orf85, C7, CA1, CA12, CA2, CA4, CA9, CALB2, CAPN13, CAPN9, CARD14, CASP5, CAVIN2, CBX2, CCDC68, CCDC69, CCDC78, CCDC80, CCL11, CCL13, CCL19, CCL21, CCL28, CCL8, CCN4, CCNP, CCR2, CD163L1, CD177, CD209, CD22, CD27, CD36, CD48, CD79A, CD79B, CDC25B, CDH3, CDHR2, CDHR5, CDKN2A, CEACAM1, CEACAM7, CEL, CELSR1, CELSR3, CEMIP, CES1, CES2, CES3, CFAP251, CFAP92, CFD, CFP, CGREF1, CHEK1, CHI3L1, CHL1, CHP2, CHRDL1, CHRNA3, CHST5, CIDEC, CILP, CIMIP2C, CKB, CLCA1, CLCA4, CLDN1, CLDN2, CLDN23, CLDN5, CLEC10A, CLEC3B, CLEC5A, CLIC5, CLIP4, CLU, CMBL, CNN1, CNTN4, COL10A1, COL11A1, COL1A1, COL7A1, COLEC12, COMP, CORIN, COXFA4L3, CP, CPA3, CPED1, CPLX2, CPM, CPNE5, CPNE7, CPNE8, CPXM2, CR1, CR2, CRACD, CRIPTO, CRYAB, CSF3, CST1, CTHRC1, CXCL1, CXCL11, CXCL12, CXCL13, CXCL3, CXCL5, CYBRD1, CYP2C18, CYP2W1, CYS1, CYSLTR1, DAAM2, DACT3, DBNDD1, DCLK1, DCN, DDN, DDR2, DEFB1, DES, DHRS11, DHRS2, DHRS9, DISP2, DNAH2, DNAH5, DNAI4, DNASE1L3, DPEP1, DPF3, DPT, DPYD, DSC3, DSG3, DTNA, DUSP4, EDIL3, EDN3, EFNA5, EGFL6, EIF4E3, ENC1, ENPP3, ENTPD5, ENTPD8, ENTREP2, EPB41L3, EPB41L4A, EPHX4, EPOP, EREG, ERFE, ESM1, ETV4, EVA1A, EVX1, EYA2, F13A1, FABP1, FABP2, FABP6, FAM107A, FAM151A, FAM227A, FAP, FBLN1, FBLN2, FCGBP, FCRL5, FER1L6, FGFR2, FGL2, FHL1, FILIP1, FJX1, FKBP1B, FLNC, FLVCR2, FMO5, FOLR2, FOSL1, FOXF2, FOXP2, FOXQ1, FRMD1, FRMD3, FSIP2, FUT1, FXYD6, GABRD, GALNT15, GCNT2, GCNT3, GCNT4, GDF15, GDPD2, GDPD3, GDPD5, GFRA1, GGT6, GHR, GJB4, GLDN, GLIPR2, GLYATL1, GNAO1, GNG2, GNG7, GPA33, GPAT3, GPER1, GPM6B, GPR15LG, GPR3, GPT, GPX3, GREM2, GRHL1, GRHL3, GRIN2B, GRIN2D, GSDMA, GSN, GSTM1, GTF2IRD1, GUCA2A, H1-2, HAGHL, HAPLN1, HBA2, HBB, HDAC9, HEPACAM2, HHIP, HHLA2, HIF3A, HILPDA, HLF, HMCN2, HMGCS2, HOMER1, HOXB8, HPGD, HRCT1, HS6ST2, HSD11B2, HSD17B2, HSPA2, HSPB6, HSPB7, HSPB8, HTR1D, ICAM3, IGFBP6, IGFL4, IGLL5, IL11, IL16, IL1A, IL1R2, IL23A, IL6R, INHBA, IQANK1, IQCN, IRAG2, IRF4, ISX, ITGA8, ITIH5, ITLN1, ITM2A, ITM2C, JAM2, JCHAIN, JPH2, KCNH8, KCNK10, KCNMA1, KCNMB1, KCNN3, KIAA0513, KIAA1549, KIF26B, KIF5C, KIT, KLF4, KLHL35, KLK10, KLK6, KLRB1, KRT17, KRT20, KRT23, KRT6B, KRT7, KRT80, L1CAM, LAMA1, LARGE2, LDHD, LEMD1, LGALS2, LGALS4, LGALS9B, LGALS9C, LGI4, LGR5, LHFPL7, LIFR, LILRB5, LIMS2, LMO3, LMOD1, LMTK3, LPAR1, LRP8, LRRC19, LRRC26, LRRC36, LRRC66, LRRN2, LRRN4CL, LTK, LY6G6D, LY6G6F-LY6G6D, LY9, LYNX1, LYPD8, LYVE1, MAB21L2, MACC1, MALL, MAOA, MAOB, MAPK10, MAPK15, MASP1, MATN2, MB, MDFI, MEP1A, MEX3A, MFAP2, MFAP4, MFAP5, MGP, MLXIPL, MMP1, MMP10, MMP11, MMP28, MMP3, MMP7, MMRN1, MOCS1, MOGAT2, MPEG1, MRC1, MRGPRF, MS4A1, MS4A12, MS4A8, MSRB3, MSX1, MSX2, MT1E, MT1F, MT1G, MT1H, MT1M, MT1X, MT2A, MTHFD1L, MUC12, MUC4, MUC5AC, MYADML2, MYEOV, MYH11, MYH15, MYL9, MYLK, MYO1A, MYOCD, MYOM1, MZB1, NAAA, NAALADL1, NACAD, NAT2, NBEA, NCAM1, NDN, NEBL, NEGR1, NEU4, NEURL1, NFE2L3, NGFR, NIBAN1, NKD1, NKD2, NKX2-3, NLRP2, NOTUM, NOX4, NPFFR1, NR3C1, NR3C2, NR5A2, NRG1, NTN1, NTRK2, NXPE1, NXPE2, NXPE4, NXPH3, OGDHL, OLFM1, OLR1, ONECUT2, OTX1, OXTR, P2RX1, P2RY1, P2RY14, P3H2, PABPC1L, PADI2, PALM, PAPSS2, PAQR5, PAX5, PAX9, PBLD, PCDH19, PCK1, PCSK5, PCSK9, PDCD4, PDE2A, PDE3A, PDE7B, PDE9A, PDK4, PDLIM3, PDX1, PEG10, PERM1, PGGHG, PGM5, PHGR1, PHLDA1, PHLPP2, PI15, PID1, PIGR, PIGZ, PIK3CG, PIWIL1, PKIB, PKP1, PLA2G10, PLA2G12B, PLAC8, PLAC9, PLCD1, PLCE1, PLCG2, PLCL2, PLEKHN1, PLIN4, PLN, PLPP1, PLPP4, POPDC1, POPDC2, POU2AF1, POU5F1B, PPARGC1A, PPM1H, PPP1R12B, PPP1R14A, PPP1R16B, PPP1R3C, PPP2R3A, PRELP, PRKACB, PRKAR2B, PRKCB, PROM2, PRR36, PRR7, PRSS22, PRSS33, PSAT1, PSD, PTGDR2, PTGIS, PTGS1, PTN, PTPRH, PTPRR, RASD2, RASSF10, RBPMS2, RCAN2, RDH5, REEP2, REG1A, REG1B, REG3A, RERG, RETNLB, RGMA, RGS16, RHBDL2, RHPN1, RMDN2, RNF150, RNF152, RNF183, RSPO3, RTN1, RUNDC3B, S100A2, S100B, S100P, SALL2, SALL4, SAXO5, SCAND3, SCARA5, SCD, SCG2, SCIN, SCN4B, SCNN1B, SCUBE1, SCUBE2, SDCBP2, SEC14L2, SECTM1, SELENBP1, SELENOP, SEMA3G, SEMA6A, SEMA6D, SERPINB5, SERPINE1, SETBP1, SFRP2, SFRP4, SGK1, SGK2, SH3TC2, SHE, SHISA2, SHISAL1, SI, SIGLEC1, SIM2, SKA3, SLAMF7, SLC13A2, SLC13A3, SLC15A1, SLC16A9, SLC17A4, SLC17A9, SLC1A1, SLC23A1, SLC26A2, SLC26A3, SLC28A2, SLC2A4, SLC35D3, SLC38A4, SLC4A11, SLC4A4, SLC51A, SLC51B, SLC60A1, SLC6A14, SLC6A20, SLC6A6, SLC7A11, SLC7A5, SLC9A2, SLC9A3, SLC9A9, SLCO2A1, SLCO4A1, SLIT2, SLIT3, SLITRK6, SMIM32, SMKR1, SMOX, SMPDL3A, SNCG, SNTB1, SOSTDC1, SP5, SPARCL1, SPDEF, SPEG, SPIB, SPON1, SPP1, SPTBN2, SPTBN5, SRPX, SRPX2, SSBP2, ST6GALNAC1, STBD1, STC1, STC2, STK31, STMN2, STRA6, STRIP2, SUGCT, SULT1A1, SULT1A2, SULT1B1, SULT1C2, SULT2B1, SYNC, SYNGR1, SYNM, SYNPO2, SYP, TACR2, TACSTD2, TAGLN, TBX10, TCEAL7, TCF21, TCN1, TEAD4, TENT5C, TESC, TFAP2A, TFR2, TG, TGFBI, THBS4, THRB, TINAG, TLR2, TLR7, TLX1, TMCC3, TMEM132A, TMEM171, TMEM220, TMEM236, TMEM238L, TMEM37, TMEM63C, TMEM74B, TMEM82, TMIGD3, TMPRSS13, TMPRSS3, TMT1A, TNFRSF12A, TNFSF9, TNS1, TNS4, TNXB, TOX, TP53INP2, TPSAB1, TPSB2, TPSG1, TRANK1, TREM1, TRHDE, TRIB3, TRIM29, TRIM40, TRPA1, TRPM6, TRPV3, TSPAN1, TSPAN7, TTLL6, TUB, TUBAL3, TYMS, UBE2C, UCHL1, UGP2, UGT1A10, UGT2A3, UGT2B15, UGT2B17, UNC5C, UNC5CL, UNC93A, URAD, USP2, VAT1L, VIP, VSIG2, VSIG4, VSNL1, VWA2, WDR72, WNT2, WNT3, WSCD1, XDH, XKRX, XPNPEP2, XRCC2, ZBTB7C, ZG16, ZNF415, ZNF575

Column: Table9.XLSX-supplementary_material_5-symbol
Caption: Click here for additional data file
Genes (817): ABCB1, ABCC2, ABCG2, ABI3BP, ACADS, ACAN, ACKR1, ACSL6, ACTG2, ADAM12, ADAM33, ADAMDEC1, ADAMTS12, ADAMTS6, ADAMTSL1, ADAMTSL3, ADCY2, ADCY5, ADGRG7, ADGRL3, ADH1B, ADH1C, ADH6, ADRA2A, ADTRP, AGR3, AHCYL2, AJUBA, AKAP19, AKR1B10, AKR1C2, ALDH1L1, ALKAL1, ALPI, AMH, AMN, ANK2, ANKRD13B, ANKRD33B, ANLN, ANOS1, ANPEP, AOC1, AOC3, AOX1, APLN, APOBR, AQP7, AQP8, AQP9, ARHGAP44, ARL14, ASAP3, ASB2, ASCL2, ATG9B, ATOH1, ATP2A3, AUNIP, AXDND1, AZGP1, B3GALT5, B3GNT6, B3GNT7, B4GALNT2, BARX2, BCAS1, BEX4, BGN, BMAL2, BMP2, BMP5, BMP6, BMP7, BMX, BTNL3, BTNL8, C11orf86, C14orf132, C16orf54, C1QTNF12, C1orf115, C2CD4A, C3orf85, C7, CA1, CA12, CA2, CA4, CA9, CALB2, CAPN13, CAPN9, CARD14, CASP5, CAVIN2, CBX2, CCDC68, CCDC69, CCDC78, CCDC80, CCL11, CCL13, CCL19, CCL21, CCL28, CCL8, CCN4, CCNB1, CCNP, CCR2, CD163L1, CD177, CD209, CD22, CD27, CD36, CD48, CD79A, CD79B, CDC25B, CDH3, CDHR2, CDHR5, CDKN2A, CEACAM1, CEACAM7, CEL, CELSR1, CELSR3, CEMIP, CES1, CES2, CES3, CFAP251, CFAP92, CFD, CFP, CGREF1, CHEK1, CHI3L1, CHL1, CHP2, CHRDL1, CHRNA3, CHST5, CIDEC, CILP, CIMIP2C, CKB, CLCA1, CLCA4, CLDN1, CLDN2, CLDN23, CLDN5, CLEC10A, CLEC3B, CLEC5A, CLIC5, CLIP4, CLU, CMBL, CNN1, CNTN4, COL10A1, COL11A1, COL1A1, COL7A1, COLEC12, COMP, CORIN, COXFA4L3, CP, CPA3, CPED1, CPLX2, CPM, CPNE5, CPNE7, CPNE8, CPXM2, CR1, CR2, CRACD, CRIPTO, CRYAB, CSF3, CST1, CTHRC1, CXCL1, CXCL10, CXCL11, CXCL12, CXCL13, CXCL3, CXCL5, CXCL9, CYBRD1, CYP2C18, CYP2W1, CYS1, CYSLTR1, DAAM2, DACT3, DBNDD1, DCLK1, DCN, DDN, DDR2, DEFB1, DES, DHRS11, DHRS2, DHRS9, DISP2, DNAH2, DNAH5, DNAI4, DNASE1L3, DPEP1, DPF3, DPT, DPYD, DSC3, DSG3, DTNA, DUSP4, EDIL3, EDN3, EFNA5, EGFL6, EIF4E3, ENC1, ENPP3, ENTPD5, ENTPD8, ENTREP2, EPB41L3, EPB41L4A, EPHX4, EPOP, EREG, ERFE, ESM1, ETV4, EVA1A, EVX1, EYA2, F13A1, FABP1, FABP2, FABP6, FAM107A, FAM151A, FAM227A, FAP, FBLN1, FBLN2, FCGBP, FCRL5, FER1L6, FGFR2, FGL2, FHL1, FILIP1, FJX1, FKBP1B, FLNC, FLVCR2, FMO5, FOLR2, FOSL1, FOXF2, FOXP2, FOXQ1, FRMD1, FRMD3, FSIP2, FUT1, FXYD6, GABRD, GADD45G, GALNT15, GCNT2, GCNT3, GCNT4, GDF15, GDPD2, GDPD3, GDPD5, GFRA1, GGT6, GHR, GJB4, GLDN, GLIPR2, GLYATL1, GNAO1, GNG2, GNG7, GPA33, GPAT3, GPER1, GPM6B, GPR15LG, GPR3, GPT, GPX3, GREM2, GRHL1, GRHL3, GRIN2B, GRIN2D, GSDMA, GSN, GSTM1, GTF2IRD1, GUCA2A, H1-2, HAGHL, HAPLN1, HBA2, HBB, HDAC9, HEPACAM2, HHIP, HHLA2, HIF3A, HILPDA, HLF, HMCN2, HMGCS2, HOMER1, HOXB8, HPGD, HRCT1, HS6ST2, HSD11B2, HSD17B2, HSPA2, HSPB6, HSPB7, HSPB8, HTR1D, ICAM3, IGFBP6, IGFL4, IGLL5, IL11, IL16, IL1A, IL1R2, IL23A, IL6R, INHBA, IQANK1, IQCN, IRAG2, IRF4, ISX, ITGA8, ITIH5, ITLN1, ITM2A, ITM2C, JAM2, JCHAIN, JPH2, KCNH8, KCNK10, KCNMA1, KCNMB1, KCNN3, KIAA0513, KIAA1549, KIF26B, KIF5C, KIT, KLF4, KLHL35, KLK10, KLK6, KLRB1, KRT17, KRT20, KRT23, KRT6B, KRT7, KRT80, L1CAM, LAMA1, LARGE2, LDHD, LEMD1, LGALS2, LGALS4, LGALS9B, LGALS9C, LGI4, LGR5, LHFPL7, LIFR, LILRB5, LIMS2, LMO3, LMOD1, LMTK3, LPAR1, LRP8, LRRC19, LRRC26, LRRC36, LRRC66, LRRN2, LRRN4CL, LTK, LY6G6D, LY9, LYNX1, LYPD8, LYVE1, MAB21L2, MACC1, MALL, MAOA, MAOB, MAPK10, MAPK15, MASP1, MATN2, MB, MDFI, MEP1A, MEX3A, MFAP2, MFAP4, MFAP5, MGP, MLXIPL, MMP1, MMP10, MMP11, MMP28, MMP3, MMP7, MMRN1, MOCS1, MOGAT2, MPEG1, MRC1, MRGPRF, MS4A1, MS4A12, MS4A8, MSRB3, MSX1, MSX2, MT1E, MT1F, MT1G, MT1H, MT1M, MT1X, MT2A, MTHFD1L, MUC12, MUC4, MUC5AC, MYADML2, MYEOV, MYH11, MYH15, MYL9, MYLK, MYO1A, MYOCD, MYOM1, MZB1, NAAA, NAALADL1, NACAD, NAT2, NBEA, NCAM1, NDN, NEBL, NEGR1, NEU4, NEURL1, NFE2L3, NGFR, NIBAN1, NKD1, NKD2, NKX2-3, NLRP2, NOTUM, NOX4, NPFFR1, NR3C1, NR3C2, NR5A2, NRG1, NTN1, NTRK2, NXPE1, NXPE2, NXPE4, NXPH3, OGDHL, OLFM1, OLR1, ONECUT2, OTX1, OXTR, P2RX1, P2RY1, P2RY14, P3H2, PABPC1L, PADI2, PALM, PAPSS2, PAQR5, PAX5, PAX9, PBLD, PCDH19, PCK1, PCSK5, PCSK9, PDCD4, PDE2A, PDE3A, PDE7B, PDE9A, PDK4, PDLIM3, PDX1, PEG10, PERM1, PGGHG, PGM5, PHGR1, PHLDA1, PHLPP2, PI15, PID1, PIGR, PIGZ, PIK3CG, PIWIL1, PKIB, PKP1, PLA2G10, PLA2G12B, PLAC8, PLAC9, PLCD1, PLCE1, PLCG2, PLCL2, PLEKHN1, PLIN4, PLN, PLPP1, PLPP4, POPDC1, POPDC2, POU2AF1, POU5F1B, PPARGC1A, PPM1H, PPP1R12B, PPP1R14A, PPP1R16B, PPP1R3C, PPP2R3A, PRELP, PRKACB, PRKAR2B, PRKCB, PROM2, PRR36, PRR7, PRSS22, PRSS33, PSAT1, PSD, PTGDR2, PTGIS, PTGS1, PTN, PTPRH, PTPRR, RASD2, RASSF10, RBPMS2, RCAN2, RDH5, REEP2, REG1A, REG1B, REG3A, RERG, RETNLB, RGMA, RGS16, RHBDL2, RHPN1, RMDN2, RNF150, RNF152, RNF183, RRM2, RSPO3, RTN1, RUNDC3B, S100A2, S100B, S100P, SALL2, SALL4, SAXO5, SCAND3, SCARA5, SCD, SCG2, SCIN, SCN4B, SCNN1B, SCUBE1, SCUBE2, SDCBP2, SEC14L2, SECTM1, SELENBP1, SELENOP, SEMA3G, SEMA6A, SEMA6D, SERPINB5, SERPINE1, SETBP1, SFRP2, SFRP4, SGK1, SGK2, SH3TC2, SHE, SHISA2, SHISAL1, SI, SIGLEC1, SIM2, SKA3, SLAMF7, SLC13A2, SLC13A3, SLC15A1, SLC16A9, SLC17A4, SLC17A9, SLC1A1, SLC23A1, SLC26A2, SLC26A3, SLC28A2, SLC2A4, SLC35D3, SLC38A4, SLC4A11, SLC4A4, SLC51A, SLC51B, SLC60A1, SLC6A14, SLC6A20, SLC6A6, SLC7A11, SLC7A5, SLC9A2, SLC9A3, SLC9A9, SLCO2A1, SLCO4A1, SLIT2, SLIT3, SLITRK6, SMKR1, SMOX, SMPDL3A, SNCG, SNTB1, SOSTDC1, SP5, SPARCL1, SPDEF, SPEG, SPIB, SPON1, SPP1, SPTBN2, SPTBN5, SRPX, SRPX2, SSBP2, ST6GALNAC1, STAT1, STBD1, STC1, STC2, STK31, STMN2, STRA6, STRIP2, SUGCT, SULT1A1, SULT1A2, SULT1B1, SULT1C2, SULT2B1, SYNC, SYNGR1, SYNM, SYNPO2, SYP, TACR2, TACSTD2, TAGLN, TBX10, TCEAL7, TCF21, TCN1, TEAD4, TENT5C, TESC, TFAP2A, TFR2, TG, TGFBI, THBS4, THRB, TINAG, TLR2, TLR7, TLX1, TMCC3, TMEM132A, TMEM171, TMEM220, TMEM236, TMEM238L, TMEM37, TMEM63C, TMEM74B, TMEM82, TMIGD3, TMPRSS13, TMPRSS3, TMT1A, TNFRSF12A, TNFSF9, TNS1, TNS4, TNXB, TOX, TP53INP2, TPSAB1, TPSB2, TPSG1, TRANK1, TREM1, TRHDE, TRIB3, TRIM29, TRIM40, TRPA1, TRPM6, TRPV3, TSPAN1, TSPAN7, TTLL6, TUB, TUBAL3, TYMS, UBE2C, UCHL1, UGP2, UGT1A10, UGT2A3, UGT2B15, UGT2B17, UNC5C, UNC5CL, UNC93A, URAD, USP2, VAT1L, VIP, VSIG2, VSIG4, VSNL1, VWA2, WDR72, WNT2, WNT3, WSCD1, XDH, XKRX, XPNPEP2, XRCC2, ZBTB7C, ZG16, ZNF415, ZNF575
